Source: Rummagene, which extracts columns of genes from supplementary tables. Genes are given as human symbols even where the study used another organism, and not in the table's order.

Genes (48): ANKDD1A AOC3 B4GALT1 BRD10 CCDC7 CDK3 CFLAR CHD3 CNOT3 COX8A CYP4V2 EFCAB12 ELF3 FASTKD4 GNMT HIGD1A ILK KIR2DL1 LOC105370706 MCRIP2 NR2C2 PEA15 PHB1 PI4KA PMVK POFUT2 POLR1A PRDM8 PTCD2 RAB33B RPL13A RPL32 SIT1 SLC44A2 SPDYE16 SPDYE18 TBC1D2B TBC1D3G THAP7 TMPO TP53BP2 TRAM1 VPS13D ZC3H12A ZFP36L2 ZMYND10 ZNF320 ZNF490
Column: fneur-10-00036.nxml--Protein-coding_gene_name
Caption: with 182 LncRNAs compared between the IS 7 d patient and healthy control samples (**Table 5**)  Top 20 differentially expressed LncRNAs and adjacent coexpressed mRNAsPOFUT2POLR1APTCD2NR2C2SPDYE16ILKPRDM8TBC1D3GRAB33BTP53BP2PMVKHIGD1AHIST1H2BF/HIST1H4EKIAA2026ZNF320LOC107985246TBC1D2BEFCAB12ANKDD1APEA15SIT1VPS13DPHB2/EMG1CDK3RPL13ASLC44A2TBRG4ZC3H12AZFP36L2RPL32THAP7CCDC7CHD3ZMYND10GNMTPI4KAPHBB4GALT1CYP4V2MCRIP2LOC107985416CFLARZNF490CNOT3SPDYE18ELF3KIR2DL1COX8AAOC3LOC105370706TMPOTRAM1

Paper: PMC6367239
